Paper: PMC10904763
Gene lists read by software from the paper's tables and supplementary files (Rummagene). Names were converted to human gene symbols, whatever the organism studied; row order is not kept.

Column: 41598_2024_54361_MOESM6_ESM.xlsx-Sheet1-Table_S2_Details_of_the_45_reference_variants_used_in_the_study
Genes (25): ERBB2 FGFR3 EGFR NRAS MET PIK3CA TP53 MYC ROS1 ALK BRCA1 RET AKT1 PTEN APC ATM NTRK1 GNAS JAK2 CTNNB1 CDKN2A KIT KRAS BRAF PDGFRA
